Paper: PMC11609823
Gene lists read by software from the paper's tables and supplementary files (Rummagene). Names were converted to human gene symbols, whatever the organism studied; row order is not kept.

Column: cd-23-0866_supplementary_figure_s3_suppsf3.pdf-1-Unnamed_0
Genes (8): KLF4 PROM1 ATOH1 SOX9 CDCA7 CDX2 KRT20 LGR5

Column: cd-23-0866_supplementary_figure_s5_suppsf5.pdf-0-MAF
Genes (14): SMOC2 EYA4 CSMD1 PPARGC1A CADM1 DEFA5 CELF2 WNT5A TSHZ2 TLE4 GLI3 PTPRD DACH1 ATOH8
